Gene lists read by software from the paper's tables and supplementary files (Rummagene). Names were converted to human gene symbols, whatever the organism studied; row order is not kept.

Genes (5): CD4, TNFSF10, IL13, IL5, CD8A
Column: cancers-14-02071.nxml--Target_Cells

Paper: PMC9102917
